Paper: PMC10031146
Gene lists read by software from the paper's tables and supplementary files (Rummagene). Names were converted to human gene symbols, whatever the organism studied; row order is not kept.

Column: mmc3.xlsx-Table_S3-125_exosome-related_genes_from_literature_and_databases
Genes (125): ACTR1A AP2A1 ARAF ATP13A2 ATP1A1 B2M BRAF BSG C1D CARHSP1 CD34 CD47 CD63 CD81 CD9 CHMP2A CHMP4A CHMP4B CHMP4C CLTC CTTN DIS3 DIS3L EEF2 EGFR EIF3C EXOSC1 EXOSC10 EXOSC2 EXOSC3 EXOSC4 EXOSC5 EXOSC6 EXOSC7 EXOSC8 EXOSC9 FLOT1 FLOT2 GAPDH GNAI2 GNAI3 GNB1 GNB2 GTPBP1 H4C1 HGS HNRNPH1 HRAS HSP90AA1 HSP90AB1 HSPA8 IFNG ITGB1 KRAS LGALS3BP MAPK1 MAPK3 MPHOSPH6 MRAS MTREX NRAS NVL PDCD6IP PIKFYVE PKM PNPT1 PRKN PSMA5 RAB10 RAB15 RAB26 RAB27A RAB27B RAB2B RAB5A RAB5B RAB5C RAB7A RAB9A RAB9B RAF1 RAN RAP1B RPS27A RPSA RRAS RRAS2 SDC1 SDC4 SDCBP SLC1A5 SLC3A2 SMPD3 SNAP23 SNAP25 SNAP29 SNF8 STAM STAT3 STK11 STX11 SUPV3L1 SYT15 SYT16 SYT17 SYT4 SYT7 SYTL1 SYTL2 SYTL4 TSG101 UNC13D VAMP1 VAMP2 VAMP3 VAMP4 VAMP5 VAMP7 VPS25 VPS33A VPS33B VPS45 VPS4A VPS4B WDR74

Column: mmc3.xlsx-Table_S8-Unnamed_1
Genes (515): ABCA1 ABCC1 ABL1 ACE ACLY ACP3 ACTN1 ADA ADORA1 ADORA2A ADORA2B ADORA3 ADRA2A AKR1B1 ALOX5 ALPG ANXA1 ANXA2 ANXA3 ANXA4 ANXA5 AOC3 APP ARL2 ATIC ATP1A1 ATP2A1 ATP2A2 ATP2B1 ATP2B2 ATP2B4 ATP2C1 ATP2C2 ATP6V1B2 ATP6V1C1 AVPR1B AXL BCL2 BCR BDKRB2 BGLAP BMPR1A BMPR2 BRAF BST1 BTK CA5B CA9 CACNA1A CACNA1B CACNA1C CACNA1D CACNA1F CACNA1G CACNA1H CACNA1I CACNA2D1 CACNA2D2 CACNA2D4 CACNB1 CACNB2 CACNB3 CACNB4 CACNG6 CACNG8 CALCB CALCRL CALM1 CAMLG CASP3 CCDC51 CCND1 CCR4 CCR5 CD19 CD2 CD22 CD247 CD274 CD33 CD3D CD3E CD3G CD4 CD44 CD52 CD79B CD80 CD86 CDK4 CFTR CHRM2 CHRM3 CHRM4 CHRM5 CHRNA10 CHRNA7 CHRNB2 CKM CKMT1A CKMT1B CKMT2 CLCN2 CNR1 CNR2 COL1A1 COL3A1 CPT1A CRBN CSF1R CSF2RA CSF2RB CSF3R CTLA4 CXCR4 CYP19A1 CYP51A1 CYSLTR1 CYSLTR2 DBH DCK DDR2 DHFR DIO3 DMD DNMT1 DPEP1 DPP4 DPYD DRD2 DRD4 EDNRA EDNRB EEF2 EGFR ELANE ELOVL4 EPCAM EPHA2 EPOR ESR2 EZH2 F13A1 F2R F3 FADS1 FCER1A FCER1G FCGR1A FCGR2A FCGR2B FCGR3A FDPS FFAR4 FGF1 FGFR1 FGFR2 FGFR3 FGFR4 FKBP1A FLT1 FLT3 FLT4 FN1 FNTA FNTB FRK FTH1 FXYD2 GAA GABBR1 GABRA3 GABRE GABRG1 GABRG2 GABRP GABRQ GANAB GANC GAPDH GART GGCX GGPS1 GLP1R GLP2R GLRA2 GLRA3 GNRHR GRIK1 GRIK2 GRIK3 GRIK4 GRIK5 GRIN1 GRIN2A GRIN2C GRIN2D GRIN3A GRIN3B GSR GUCY1A2 GUCY2C HCAR2 HCAR3 HCRTR1 HDAC1 HDAC10 HDAC11 HDAC2 HDAC3 HDAC4 HDAC5 HDAC6 HDAC7 HDAC8 HDAC9 HMGCR HMMR HPRT1 HRH1 HRH2 HRH4 HTR1B HTR1F HTR2B HTR2C HTR3A HTR7 ICAM1 IDE IDH1 IDH3A IFNAR1 IFNAR2 IFNG IFNGR2 IGF1R IKBKB IL11RA IL12B IL1B IL1R1 IL23A IL2RA IL2RB IL2RG IL3RA IL4R IL5RA IL6 IL6R IMPDH1 IMPDH2 INSR ITGA2B ITGA4 ITGAL ITGAV ITGAX ITGB1 ITGB7 JAK1 JAK2 JAK3 JUN KCNA2 KCNA3 KCNA5 KCNA6 KCNC1 KCNC3 KCND1 KCND2 KCNH2 KCNH7 KCNJ1 KCNJ10 KCNJ11 KCNJ12 KCNJ14 KCNJ2 KCNK2 KCNK3 KCNK9 KCNMA1 KCNMB1 KCNMB2 KCNMB3 KCNMB4 KCNN1 KCNN2 KCNN3 KCNN4 KCNQ1 KDR KIT KRT12 LCK LDHB LTA M6PR MAP1A MAP2K1 MAP3K1 MAP4 MAPK1 MAPK3 MAPT MC1R MC4R MET MGAM MMP9 MMUT MPL MR1 MRC1 MS4A1 MS4A2 MTNR1B MTOR MTR NFKB1 NFKB2 NISCH NOD2 NOS3 NPR1 NR1H4 NR3C1 NR3C2 NTRK1 NTRK2 NTRK3 ODC1 OGDH OPRD1 OXTR P2RX4 P2RY12 PARP1 PARP2 PARP3 PCSK9 PDCD1 PDE10A PDE1B PDE3A PDE3B PDE4A PDE4B PDE4C PDE4D PDE5A PDGFRA PDGFRB PDK1 PDXK PGF PGR PIK3CA PIK3CD PIK3CG PLA2G10 PLAT PLAUR PLIN3 PNP POLA1 POLE POLE2 POLE3 PPARA PPARD PPARG PPIA PRKAA1 PRKAA2 PRKAB1 PRKAB2 PRKAG1 PRKAG2 PRKCA PRKCB PRKCD PRKCE PRKCG PRKCI PRKCQ PRKCZ PRLR PROCR PSMB10 PSMB2 PSMB8 PSMB9 PTAFR PTGER2 PTGER3 PTGER4 PTGFR PTGIR PTGIS PTGS1 PTGS2 PTK2B RAF1 RAMP2 RAMP3 RARA RARB RARG RET RFK ROCK1 ROCK2 ROS1 RRM1 RRM2 RRM2B RXRB RYR1 RYR2 S1PR1 S1PR3 S1PR5 SCN11A SCN1A SCN1B SCN2A SCN3A SCN3B SCN5A SCN7A SCN8A SCN9A SCNN1B SCNN1D SCTR SELP SERPINE1 SLAMF7 SLC12A2 SLC12A3 SLC12A4 SLC18A1 SLC18A2 SLC1A5 SLC25A6 SLC38A1 SLC52A2 SLC5A5 SLC6A1 SLC6A4 SLC7A11 SLC7A7 SLC8A1 SLC9A3 SMN1 SMN2 SMO SNAP25 SOAT1 SQLE SRC SSTR2 SSTR3 SSTR5 SV2A SYK SYT2 TAAR1 TACR1 TACSTD2 TEK TFRC TGFBR2 THRA THRB TLR2 TLR4 TLR7 TLR9 TNF TNFRSF8 TNFSF13B TOP1 TOP2A TOP2B TPH1 TPK1 TRPA1 TRPV1 TSHR TUBA1A TUBB TUBB1 TUBB3 TUBB4B TUBD1 TUBE1 TUBG1 TXNRD1 TYMP TYMS UGCG VAMP1 VDR VEGFA VEGFB VKORC1L1 VWF XIAP XPO1 YES1

Column: mmc3.xlsx-Table_S9-Unnamed_1
Genes (1070): AAAS AARS1 AARS2 ABCA12 ABCA2 ABCA3 ABCA7 ABCB6 ABCB7 ABCD1 ABCD3 ABCD4 ABHD12 ABHD5 ACACA ACBD5 ACER3 ACO2 ACP4 ACP5 ACSL4 ACVR1 ACVR1B ACVR2B ACVRL1 ADA2 ADAM10 ADAM17 ADAMTS13 ADAMTS2 ADAR ADARB1 ADCY3 ADCY5 ADCY6 ADGRE2 ADGRG1 ADGRG6 ADPRS ADSL AEBP1 AFG2A AFG3L2 AGBL5 AGK AGL AGPS AGRN AGTPBP1 AICDA AK2 AK7 AKT1 AKT2 AKT3 ALDH18A1 ALDH1A3 ALDOA ALG1 ALG11 ALG12 ALG13 ALG2 ALG3 ALG6 ALG8 ALG9 ALKBH8 ALOX12 ALOXE3 AMPD1 AMPD2 AMPD3 AMT ANK1 ANK2 ANKH ANO10 ANO3 ANO5 ANO6 ANXA11 AP1B1 AP2M1 AP4B1 AP4E1 AP4M1 AP4S1 APOL1 APTX ARIH1 ARSB ARSG ARV1 ASAH1 ASH1L ASNS ASPH ATG16L1 ATG5 ATL1 ATL3 ATM ATP11C ATP13A2 ATP13A4 ATP1A2 ATP1A3 ATP6AP1 ATP6AP2 ATP6V1B1 ATP6V1E1 ATP7A ATP7B ATP8A2 ATP8B1 ATR ATRX ATXN3 AURKB B2M B3GALNT2 B3GALT6 B4GALT1 B4GALT7 BAP1 BAZ1B BCKDHA BCKDHB BCS1L BEST1 BIRC3 BLK BLM BLVRA BMPR1B BPGM BPNT2 BRCA1 BRCC3 BRIP1 BSCL2 BSND BUB1B CAD CAMK2G CAMKMT CANT1 CAPN1 CAPN10 CAPN3 CAPN5 CARS1 CARS2 CASK CASP10 CASP8 CASQ1 CATSPER1 CATSPER2 CAV1 CBL CCDC22 CCDC47 CD2AP CD74 CDC14A CDC42 CDK10 CDK12 CDK13 CDK5 CDK8 CDKAL1 CDKL5 CDKN3 CEL CELSR1 CETP CFB CFD CHD1 CHD2 CHD3 CHD4 CHD5 CHD6 CHD7 CHD8 CHEK2 CHKB CHRNB1 CHST11 CHST14 CHST3 CHSY1 CHUK CIITA CILK1 CIT CLCC1 CLCN4 CLCN7 CLDN1 CLDN16 CLDN4 CLIC2 CLIC5 CLN3 CLN6 CLP1 CLTC CNGB1 CNGB3 CNNM2 CNNM4 COASY COLGALT1 COQ7 COQ8A COQ8B CORIN COX10 CP CPOX CPT1C CREBBP CRELD1 CRPPA CSGALNACT1 CSNK1D CSNK2A1 CTDP1 CTNND1 CTNS CTPS1 CTRC CTSC CTSK CX3CR1 CYB561 CYB5R3 CYBA CYBB CYLD CYP1B1 CYP24A1 CYP27B1 CYP2R1 CYP2U1 DAG1 DARS1 DARS2 DBT DDOST DDX11 DDX3X DDX41 DDX59 DDX6 DEGS1 DGKE DGUOK DHCR24 DHDDS DHPS DHX16 DHX30 DHX37 DHX38 DICER1 DLAT DLD DLG4 DMPK DMXL2 DNA2 DNAJC6 DNASE1 DNM1 DNM1L DNM2 DNMT3A DNMT3B DOLK DPAGT1 DPH1 DPM1 DRAM2 DSE DSTYK DUOX2 DUSP6 DYRK1A DYRK1B DYSF ECE1 ECEL1 EGLN1 EIF2AK1 EIF2AK2 EIF2AK3 EIF2AK4 EIF2S3 EIF3F EIF4A3 ELAC2 ELOVL1 ELOVL5 EMC1 ENPP1 ENTPD1 EOGT EP300 EPB41 EPHA3 EPHB4 EPM2A EPRS1 EPX ERBB3 ERCC2 ERCC3 ERLIN1 ERLIN2 EXT1 EXT2 EXTL3 EYA1 EYA4 FAN1 FANCL FANCM FAR1 FARSB FBH1 FDFT1 FECH FGR FITM2 FKBP10 FKBP14 FLAD1 FLNA FLNB FLNC FLVCR1 FOLR1 FTO FTSJ1 FUT8 FZD2 FZD4 FZD6 G6PC3 G6PD GAD1 GALC GALE GALNS GALNT11 GALNT12 GALNT17 GALNT2 GALNT3 GARS1 GBA1 GBA2 GCH1 GFER GFPT1 GGT1 GJA3 GJA5 GJB2 GJB3 GJB4 GLB1 GLE1 GLS GMPPB GMPS GNA11 GNAS GNB1 GNPAT GNPTAB GNS GOLGA5 GOPC GPD1L GPR68 GPR88 GPX7 GRIP1 GRM6 GSDME GUCY1A1 GYG1 GYS1 HACD1 HACE1 HADHB HARS1 HARS2 HAS2 HCCS HCK HCN4 HECW2 HEPHL1 HERC1 HERC2 HFM1 HGF HGSNAT HK1 HLA-A HLCS HMBS HMOX1 HPCA HR HRAS HSPD1 HTRA2 HUWE1 HYOU1 IARS1 IARS2 IDS IDUA IFIH1 IGHMBP2 IMPA1 INPP5E INPP5K INPPL1 IRAK3 IRAK4 IRF2BPL ITCH ITGA6 ITK ITM2B ITPA ITPR1 JPH2 KAT2B KAT6A KAT6B KCNJ13 KCNJ5 KCNQ3 KCNQ4 KCNQ5 KCNT1 KCNT2 KCNV2 KDM1A KDM3B KDM5A KDM5B KDM5C KDM6A KDM6B KDSR KIDINS220 KISS1R KL KMT2A KMT2B KMT2C KMT2D KMT5B KRAS KYNU L2HGDH LACC1 LAMP2 LARS1 LARS2 LBR LCT LFNG LGR4 LHFPL5 LHFPL6 LIAS LIG4 LIMK1 LINGO1 LIPA LIPT2 LMAN1 LMBRD1 LNPK LOX LOXL3 LPAR6 LPIN2 LRAT LRP4 LRRC8A LRRK2 LRSAM1 LSS LTC4S LTK LYN LYZ MACF1 MAGI2 MAGT1 MAK MALT1 MAN1B1 MAN2B1 MANBA MAP3K20 MAP3K7 MAP3K9 MAPK10 MAPKAPK3 MARCHF6 MARK1 MARK3 MARS1 MARS2 MARVELD2 MASTL MBOAT7 MBTPS1 MBTPS2 MCCC1 MCFD2 MCM2 MCM3AP MCM4 MCM5 MCM8 MCM9 MCOLN1 MCTP2 MDM2 MECOM MELK MERTK MEX3C MFN2 MFSD8 MGAT2 MIA2 MIB1 MICU1 MID1 MID2 MINPP1 MKRN3 MLC1 MMACHC MMP14 MMP19 MMP2 MMP21 MOGS MPO MPV17 MSRB3 MST1R MT-ND4L MT-ND5 MTAP MTFMT MTHFR MTM1 MTMR2 MTPAP MTRR MUSK MUTYH MYLK MYLK2 MYO3A MYSM1 NADSYN1 NAGA NAGPA NALCN NANS NARS2 NAXD NCOA1 NDST1 NDUFAF7 NDUFS1 NDUFV2 NEDD4L NEK1 NEK10 NEK2 NEK8 NEK9 NEU1 NGLY1 NHERF1 NIPA1 NIPAL4 NKAIN2 NLGN4X NOTCH1 NPC1 NPC2 NPHS1 NRAS NSD1 NSD2 NSD3 NSUN2 NT5C2 NT5C3A NUP107 NUP133 NUP155 NUP160 NUP188 NUP205 NUP214 NUP37 NUP62 NUP85 NUP88 NUP93 NUP98 NUS1 NXN OBSCN OCLN OCRL OGG1 OGT OPA1 OPTN OSGEP OSTM1 OTUD6B OTULIN OXCT1 P3H1 P3H2 P4HA2 P4HB P4HTM PACS2 PAK1 PANK2 PANX1 PARN PARS2 PCCA PCYT1A PDE6G PDHB PDK3 PDP1 PDSS1 PEX1 PEX10 PEX12 PEX13 PEX2 PEX26 PEX3 PEX7 PFKM PGAP2 PGK1 PGM3 PHEX PHF8 PHKG2 PHYKPL PI4KA PIEZO1 PIEZO2 PIGA PIGK PIGL PIK3C2A PIKFYVE PIP5K1C PJVK PKD1 PKD1L1 PKD2 PKDCC PLA2G4A PLA2G5 PLA2G6 PLA2G7 PLAU PLCB1 PLCB4 PLCD1 PLCE1 PLCG2 PLCZ1 PLD1 PLD3 PLK1 PLK4 PLN PLOD1 PLOD2 PLOD3 PMM2 PMP22 PMPCB PNKP PNPLA3 PNPLA6 PNPLA8 PNPT1 POFUT1 POGLUT1 POLD1 POLG POLH POLQ POLR1A POLR3A POLR3B POMGNT2 POMK POMT1 POMT2 POP1 POPDC1 PORCN PPCS PPIP5K2 PPM1D PPM1K PPOX PPP1CB PPP2CA PPP3CA PPT1 PRDM16 PRDM6 PREPL PRF1 PRKACA PRKCH PRKD1 PRKDC PRKG1 PRKX PRMT7 PRNP PROKR2 PROM1 PRPH2 PRPS1 PRRT2 PRSS12 PRUNE1 PSAP PSEN1 PSEN2 PSPH PTCH1 PTCH2 PTEN PTGDR PTK2 PTPN11 PTPN14 PTPN22 PTPN23 PTPRC PTPRF PTPRN2 PTPRO PUS1 PXDN PYCR1 PYCR2 PYGM QARS1 QRSL1 RAB27A RAB7A RAC1 RAG1 RANBP2 RARS1 RARS2 RBCK1 RBM8A RECQL4 RFT1 RFWD3 RHBDF2 RHOA RIGI RIPK1 RIPK4 RIT1 RLIM RNASEH1 RNASEH2A RNASEL RNASET2 RNF125 RNF13 RNF139 RNF146 RNF168 RNF170 RNF213 RNF216 RNF43 RNF6 ROR1 ROR2 RPIA RPS6KA3 RTEL1 S1PR2 SARS1 SARS2 SCARB2 SCYL1 SCYL2 SDHC SEC31A SEC61A1 SEC63 SELENOI SELENOT SEPSECS SETD1A SETD2 SETD5 SGMS2 SGPL1 SGSH SIK3 SLC10A7 SLC11A2 SLC12A6 SLC12A8 SLC17A5 SLC17A9 SLC18A3 SLC19A2 SLC1A3 SLC1A4 SLC22A5 SLC24A1 SLC24A4 SLC25A12 SLC25A19 SLC25A22 SLC25A24 SLC25A32 SLC25A46 SLC26A2 SLC2A1 SLC30A9 SLC33A1 SLC34A2 SLC34A3 SLC35A1 SLC35A2 SLC35A3 SLC35D1 SLC39A13 SLC3A1 SLC40A1 SLC44A1 SLC44A4 SLC45A1 SLC46A1 SLC49A4 SLC4A11 SLC6A14 SLC6A17 SLC6A6 SLC6A9 SLC9A1 SLC9A6 SLC9A7 SLC9A9 SLCO2A1 SMARCAD1 SMPD4 SNCA SNRNP200 SNX3 SOD2 SON SORT1 SPAST SPEG SPG7 SPHK2 SPNS2 SPTLC1 SPTLC2 SRP54 SRP72 ST3GAL3 ST3GAL5 STAMBP STIM1 STK10 STK11 STK4 STRA6 STRADA STS STT3A STT3B STUB1 STXBP1 SUCLA2 SUMF1 SUOX SYNJ1 SYT1 SYVN1 TACR3 TAF1 TAP1 TAP2 TAPBP TARS1 TBC1D4 TBCK TBK1 TDRD9 TERT TET1 TET2 TET3 TEX14 TGDS TGFBR1 TGM1 TGM2 THG1L TLK2 TMC6 TMC8 TMCO1 TMEM106B TMEM126B TMEM132E TMEM165 TMEM237 TMEM38B TMEM67 TMEM94 TMIE TMLHE TMPRSS15 TMPRSS3 TMPRSS5 TMTC3 TMX2 TNFAIP3 TNIK TOP3A TOPORS TP53 TP53RK TPI1 TPP1 TPR TPSAB1 TRAF3 TRAF3IP2 TRAF7 TRAIP TRIM2 TRIM24 TRIM27 TRIM32 TRIM33 TRIM36 TRIM37 TRIM71 TRIO TRIP12 TRIT1 TRMT1 TRMT10A TRMT10C TRMT5 TRMU TRNT1 TRPC3 TRPC6 TRPM7 TRPV4 TSEN2 TSEN34 TSPAN12 TTBK2 TTN TUSC3 TWNK TYK2 TYROBP UBA1 UBE2A UBE2T UBE3A UBE3B UBQLN4 UBR1 UCHL1 UCP3 UFSP2 UHRF1 UHRF2 ULK4 UMPS UNC80 UNC93B1 UNG UROD USP16 USP18 USP27X USP45 USP6 USP8 USP9X VANGL1 VAPB VARS1 VARS2 VCP VEGFC VMA12 VPS13A VPS35 VRK1 WARS1 WARS2 WASHC4 WEE2 WFS1 WHR1 WNK1 WRN XPNPEP3 XYLT1 XYLT2 YARS1 YARS2 YME1L1 ZAP70 ZDHHC15 ZDHHC9 ZFYVE27 ZMPSTE24

Column: mmc3.xlsx-Table_S11-Unnamed_1
Genes (1013): AAR2 AARS1 AARS2 AARSD1 ABCE1 ACIN1 ADAR ADARB2 ADAT2 ADAT3 AFF3 AGFG1 AGO1 AGO2 AGO3 AGO4 AIMP1 AK6 AKAP1 AKAP17A AKAP8 AKAP8L ALKBH1 ALKBH8 ALYREF ANGEL1 ANKHD1 ANKRD17 APEX1 API5 APOBEC3H APOBEC4 APTX ARL6IP4 ASCC1 ATXN1 ATXN2 ATXN2L BARD1 BAZ2A BCDIN3D BCLAF1 BCLAF3 BICC1 BMS1 BOLL BRCA1 BRIX1 BUD13 BYSL BZW1 BZW2 C11orf68 C1D CACTIN CALR3 CANX CAPRIN1 CAPRIN2 CARHSP1 CARS1 CARS2 CASC3 CCAR1 CCAR2 CCDC59 CCDC86 CCNT1 CCNT2 CD2BP2 CDK5RAP1 CDK9 CELF1 CELF2 CELF3 CELF4 CHTOP CIRBP CLASRP CLK1 CLK2 CLK3 CLK4 CLP1 CMSS1 CMTR1 CNBP CNOT10 CNOT11 CNOT2 CNOT3 CNOT4 CNOT6 CNOT7 CNOT8 CNOT9 CNP CPEB3 CPSF1 CPSF2 CPSF3 CPSF4 CPSF4L CPSF6 CPSF7 CRNKL1 CSDE1 CSTF1 CSTF2 CSTF2T CSTF3 CTU1 CTU2 CWC22 CWC27 CWF19L1 DAP3 DARS1 DARS2 DAZAP1 DBR1 DCAF13 DCP2 DDX1 DDX10 DDX17 DDX18 DDX19A DDX20 DDX21 DDX23 DDX27 DDX31 DDX39A DDX3X DDX41 DDX42 DDX43 DDX46 DDX47 DDX49 DDX50 DDX51 DDX54 DDX55 DDX56 DEK DENR DGCR8 DHX15 DHX29 DHX30 DHX32 DHX33 DHX34 DHX35 DHX36 DHX37 DHX38 DHX40 DHX57 DHX8 DHX9 DIS3L2 DKC1 DNAJC21 DNMT1 DNMT3B DNTTIP2 DRG1 DROSHA DUS1L DUS2 DUS4L DUSP11 DYNC1H1 DYNLL1 DZIP1 DZIP1L EBNA1BP2 EDC3 EED EEF1A1 EEF1AKMT2 EEF1B2 EEF1E1 EEF2K EEFSEC EFL1 EFTUD2 EIF1AD EIF1AX EIF1B EIF2A EIF2AK1 EIF2AK2 EIF2B1 EIF2B2 EIF2B3 EIF2B4 EIF2B5 EIF2D EIF2S1 EIF2S2 EIF2S3 EIF2S3B EIF3B EIF3C EIF3CL EIF3D EIF3E EIF3H EIF3I EIF3J EIF3M EIF4A2 EIF4A3 EIF4E EIF4E1B EIF4E2 EIF4ENIF1 EIF4G1 EIF4G2 EIF4G3 EIF5A2 EIF5B EIF6 ELAVL1 ELAVL3 ELAVL4 EPRS1 ERAL1 ERI1 ERI3 ESF1 ESS2 ETF1 EWSR1 EXO1 EXOG EXOSC1 EXOSC10 EXOSC2 EXOSC3 EXOSC5 EXOSC6 EXOSC7 EXOSC9 EZH2 FAM120A FARSA FARSB FASTK FASTKD1 FASTKD2 FASTKD3 FASTKD4 FASTKD5 FBL FBLL1 FCF1 FIP1L1 FTSJ3 FUBP1 FUBP3 FUS FXR1 FYTTD1 G3BP1 G3BP2 GAPDH GAR1 GARS1 GATC GCFC2 GEMIN2 GEMIN5 GEMIN6 GEMIN7 GEMIN8 GFM1 GLE1 GNL2 GNL3 GNL3L GPATCH1 GPATCH4 GPATCH8 GRSF1 GRWD1 GSPT1 GTF2F1 GTF3A GTPBP1 GTPBP2 GTPBP3 GTPBP4 HABP4 HARS1 HARS2 HBS1L HDLBP HEATR1 HELZ HENMT1 HEXIM2 HNRNPA0 HNRNPA1 HNRNPA2B1 HNRNPA3 HNRNPAB HNRNPC HNRNPD HNRNPDL HNRNPF HNRNPH1 HNRNPH3 HNRNPK HNRNPL HNRNPLL HNRNPM HNRNPR HNRNPU HNRNPUL1 HNRNPUL2 HTATSF1 IARS1 IGF2BP2 IGF2BP3 ILF2 ILF3 IMP4 INTS1 INTS11 INTS12 INTS2 INTS4 INTS5 INTS7 INTS8 INTS9 IPO11 IPO13 IPO4 IPO5 IPO7 IPO9 ISG20L2 ISY1 KARS1 KHDRBS1 KHSRP KIN KPNB1 KRR1 LARP1 LARP4B LARP6 LARS1 LAS1L LIN28A LIN28B LRPPRC LRRC47 LSG1 LSM10 LSM11 LSM12 LSM14B LSM3 LSM4 LSM5 LSM7 LSM8 LUC7L LUC7L3 MAEL MAGOH MAGOHB MAK16 MARS1 MARS2 MATR3 MAZ MCTS1 MECP2 METTL1 METTL25B METTL2A METTL2B METTL3 METTL5 MEX3A MEX3B MEX3C MEX3D MIF4GD MKRN1 MKRN2 MKRN3 MOV10 MPHOSPH10 MPHOSPH6 MRM2 MRPL10 MRPL11 MRPL17 MRPL18 MRPL22 MRPL3 MRPL30 MRPL32 MRPL33 MRPL35 MRPL37 MRPL38 MRPL42 MRPL44 MRPL47 MRPL48 MRPL49 MRPL50 MRPL52 MRPL58 MRPL9 MRPS10 MRPS15 MRPS16 MRPS23 MRPS26 MRPS27 MRPS30 MRPS35 MRPS5 MRPS7 MRPS9 MRRF MRTO4 MSI2 MSL3 MTERF4 MTIF2 MTO1 MTPAP MTREX MTRF1L MTRFR MYEF2 N4BP1 NAF1 NARS1 NAT10 NCBP1 NCBP2 NGDN NHP2 NIFK NIP7 NKRF NOA1 NOB1 NOC2L NOC3L NOC4L NOL10 NOL11 NOL3 NOL6 NOL7 NOL8 NOL9 NOLC1 NOM1 NONO NOP14 NOP2 NOP56 NOP58 NOP9 NOVA1 NPM1 NPM3 NR0B1 NSA2 NSRP1 NSUN2 NSUN3 NSUN4 NSUN5 NSUN7 NUCLEOLIN NUDT21 NUFIP2 NUP153 NUP42 NUTF2 NXF1 NXT1 OAS3 PA2G4 PABPC1 PABPC1L PABPC3 PABPC4 PABPC4L PABPC5 PAIP1 PAIP2 PAPOLA PAPOLB PAPOLG PARP1 PARP12 PARS2 PCBP2 PCBP4 PDCD11 PDCD7 PDE12 PELO PES1 PHAX PHF5A PHRF1 PIH1D1 PIN4 PIWIL1 PIWIL3 PLRG1 PNN PNO1 PNPT1 PNRC2 POLDIP3 POLR1G POLR2A POLR2B POLR2D POLR2E POLR2G POLR2H POLR2K POLRMT POP1 POP4 POP5 POP7 PPAN PPARGC1B PPIE PPIH PPIL3 PPIL4 PPP1R8 PPRC1 PPWD1 PQBP1 PRDX1 PRIM1 PRKDC PRKRA PRORP PRP4K PRPF18 PRPF19 PRPF31 PRPF38A PRPF38B PRPF39 PRPF4 PRPF40A PRPF40B PRPF6 PSIP1 PSMA1 PSPC1 PSTK PTBP1 PTBP2 PTBP3 PTCD1 PTCD3 PTGES3 PTRH2 PUM1 PUM2 PUM3 PURA PURB PUS1 PUS7 PUS7L PUSL1 PYM1 QARS1 QKI QRSL1 QTRT2 R3HDM1 R3HDM2 RAE1 RALY RAMAC RAN RANBP2 RARS1 RAVER1 RAVER2 RBBP6 RBM10 RBM11 RBM12 RBM12B RBM14 RBM15 RBM17 RBM19 RBM22 RBM24 RBM25 RBM26 RBM27 RBM28 RBM3 RBM33 RBM34 RBM38 RBM39 RBM4 RBM42 RBM44 RBM45 RBM46 RBM47 RBM48 RBM4B RBM5 RBM6 RBMS1 RBMX RBMX2 RBMXL1 RBMY1E RBPMS RC3H1 REPIN1 REXO2 REXO4 REXO5 RIOK1 RIOK2 RIOK3 RNASE2 RNASEH1 RNASEH2A RNASEH2B RNASEH2C RNF113A RNGTT RNH1 RNMT RNPS1 RO60 RP9 RPF1 RPF2 RPL10L RPL11 RPL14 RPL15 RPL18 RPL19 RPL22 RPL23 RPL23A RPL24 RPL26L1 RPL27 RPL27A RPL29 RPL32 RPL35 RPL35A RPL37 RPL37A RPL38 RPL39L RPL3L RPL4 RPL41 RPL5 RPL6 RPL7L1 RPL8 RPLP0 RPLP2 RPP25 RPP30 RPP38 RPS10 RPS11 RPS12 RPS13 RPS14 RPS15A RPS16 RPS17 RPS19BP1 RPS2 RPS21 RPS24 RPS25 RPS27A RPS3 RPS4X RPS5 RPS6 RPS7 RPS8 RPSA RPUSD1 RPUSD3 RPUSD4 RRBP1 RRP1 RRP12 RRP15 RRP1B RRP36 RRP7A RRP8 RRP9 RRS1 RSL1D1 RSL24D1 RSRC1 RTCA RTCB RTF1 RTL3 RUVBL1 RUVBL2 SAFB SAFB2 SAMD4B SARNP SARS1 SARS2 SART1 SART3 SCAF1 SCAF11 SCAF4 SCAF8 SERBP1 SETD1A SF1 SF3A1 SF3A2 SF3A3 SF3B1 SF3B2 SF3B3 SF3B4 SF3B5 SF3B6 SFPQ SFSWAP SHQ1 SLBP SLC4A1AP SLTM SLU7 SMAD2 SMAD3 SMAD4 SMAD5 SMG1 SMG5 SMG7 SMG8 SMG9 SMN1 SMN2 SMNDC1 SND1 SNIP1 SNRNP200 SNRNP25 SNRNP27 SNRNP35 SNRNP40 SNRNP48 SNRNP70 SNRPA SNRPA1 SNRPB SNRPB2 SNRPC SNRPD1 SNRPD2 SNRPE SNRPF SNRPG SNU13 SNUPN SNW1 SON SPATS2 SPATS2L SPEN SREK1 SRFBP1 SRP19 SRP54 SRP68 SRP72 SRRM1 SRRM2 SRRM4 SRRT SRSF1 SRSF11 SRSF12 SRSF2 SRSF3 SRSF4 SRSF6 SRSF7 SRSF9 SSB SSU72 STAU1 STRAP STRBP SUB1 SUGP1 SUGP2 SUPT5H SUPT6H SUPV3L1 SUZ12 SWT1 SYF2 SYMPK SYNCRIP TARBP1 TARBP2 TARDBP TARS1 TARS3 TBL3 TCERG1 TCOF1 TDRD5 TDRD6 TDRD7 TDRKH TEFM TENT2 TENT4A TENT4B TENT5A TEP1 TFAM TFB1M TGS1 THG1L THOC1 THOC2 THOC3 THOC5 THOC6 THOC7 THRAP3 THUMPD1 THUMPD2 THUMPD3 TIA1 TIAL1 TLR7 TNPO1 TNPO2 TNPO3 TNRC6C TOE1 TOP1 TOP3B TPR TRA2A TRA2B TRDMT1 TRIM21 TRIM25 TRIM56 TRIT1 TRMT1 TRMT10C TRMT112 TRMT13 TRMT2A TRMT5 TRMT6 TRMT61A TRMT61B TRMU TRNAU1AP TRNT1 TRPT1 TSEN15 TSEN2 TSEN34 TSEN54 TSFM TSLIG3A TSLIG3B TSLIG3C TSN TSR1 TSR2 TSR3 TTF2 TUT4 TXNL4A TYW1 TYW2 TYW3 TYW5 U2AF1L4 U2AF2 U2SURP UBA1 UBAP2 UBAP2L UBTF UHMK1 UNK UNKL UPF2 UPF3A UPF3B URB1 URB2 URM1 USB1 USP10 USP39 UTP11 UTP14A UTP15 UTP18 UTP20 UTP23 UTP3 UTP6 WARS1 WARS2 WDR12 WDR3 WDR36 WDR4 WDR43 WDR46 WDR5 WRAP53 XPO1 XPO4 XPO5 XPO6 XPO7 XPOT XRCC6 XRN2 YARS1 YARS2 YBX1 YRDC YTHDF1 YTHDF2 ZC3H10 ZC3H12B ZC3H14 ZC3H15 ZC3H18 ZC3H3 ZC3H4 ZC3H7A ZC3H7B ZC3H8 ZC3HAV1 ZC3HAV1L ZC3HC1 ZCCHC17 ZCCHC7 ZCCHC8 ZCCHC9 ZCRB1 ZFC3H1 ZFP36L1 ZFR ZGPAT ZMAT5 ZNF239 ZNF326 ZNF346 ZNF473 ZNF579 ZNF598 ZNF638 ZNF768 ZNHIT6 ZRANB2 ZRSR2
